Paper: PMC8261504 (part 55 of 183)
Source: Rummagene, which extracts columns of genes from supplementary tables. Genes are given as human symbols even where the study used another organism, and not in the table's order.

Column: ADVS-8-2101458-s013.xlsx-S_Table_8_3_GSE21032-Unnamed_119
Caption: Supporting Table 8.3  Click here for additional data file
Genes (760): ABCB1, ABCF2, ABCG2, ABHD14A, ABI3BP, ABL2, ABTB3, ACADM, ACD, ACKR1, ACP1, ACSL3, ACTL7B, ACTN1, ACYP2, ADCY3, ADCY7, ADCY9, ADGRB2, ADGRF5, ADI1, ADIG, ADIRF, AFM, AGPAT5, AHCY, AIF1, AKAP1, AKR1B1, AKR1C2, AKT1, AKT2, ALDH3A1, ALDH3B2, ALDOA, ALOX15B, ANAPC13, ANK2, ANK3, ANKRD1, ANKRD36B, ANXA6, AP2A2, AP2B1, AP4S1, APC, ARGLU1, ARHGAP44, ARHGEF17, ARHGEF2, ARL6IP5, ARL8B, ARMC8, ARRDC3, ARSA, ARTN, ASF1B, ASPNAT, ATP5MJ, ATP5PO, ATP6V0A1, ATP6V0D1, ATP7B, AXIN2, AXL, AZGP1, BACH1, BASP1, BAZ2B, BCHE, BDNF, BEX2, BEX3, BHLHE40, BIRC5, BLOC1S1, BMPR2, BORCS6, BRD8, BUB1B, BZW2, C1QC, C1QL1, C1QTNF12, C1orf116, C1orf162, CA12, CABLES2, CAD, CADPS, CALB2, CALM3, CASP10, CASP3, CASP4, CAV1, CBL, CCDC15, CCDC69, CCN4, CCNB1, CCNB1IP1, CCNE1, CCNJ, CCNY, CD163L1, CD3G, CD52, CD6, CDC16, CDC6, CDCP2, CDHR1, CDK1, CDK8, CDKN1C, CDKN2D, CEACAM6, CEMIP2, CENPI, CENPM, CEP290, CFAP418, CGB8, CGGBP1, CHAC1, CHEK2, CKMT1B, CLASP2, CLCN7, CLDN2, CLDN7, CLIC1, CLN5, CLTA, CNN3, CNOT6, CNTRL, COL3A1, COL5A2, COMMD10, COX6A1, CPA3, CPA5, CRLF1, CRLS1, CSF1, CTBP2, CTDSPL2, CTNNA1, CTSA, CTSD, CTSL, CUL2, CUL3, CUL5, CUX1, CXCL10, CYCS, CYP1A1, CYP24A1, CYP39A1, CYRIA, DAD1, DBI, DCLK2, DCP1A, DCSTAMP, DCTPP1, DDIT4, DDOST, DDR1, DDT, DDX47, DDX6, DECR1, DES, DHRS1, DHRS2, DHRS7, DHTKD1, DHX33, DKC1, DNAH8, DNAJA1, DNAJB2, DNHD1, DPYSL2, DST, DUSP1, DUSP3, DYNC1I1, DYNLT3, DYRK4, EAF2, EBF1, EDEM2, EHD1, EIF2AK2, EIF2B4, EIF3D, EIF5, ELOVL6, ENO2, ENPP2, ERBB3, ERI2, ERP27, ERRFI1, ERV3-1, ETFB, ETV5, EYA2, EZH2, FAAP24, FAM162A, FAM171A1, FAM50B, FASN, FBP1, FBXO38, FBXO5, FBXW2, FCGR3A, FFAR3, FGF12, FGF18, FGF4, FGFR1, FGFR1OP2, FHL2, FICD, FKBP6, FLOT1, FLT4, FNDC3A, FNDC3B, FOXM1, FOXP2, FREM2, FSCN1, FUS, GABRA6, GAD1, GADD45A, GALNT3, GART, GAS2, GATA6, GATC, GATM, GFPT1, GFPT2, GGTLC1, GINS3, GIPR, GLDC, GLP1R, GNA13, GNAI1, GNB5, GOLGA4, GOSR1, GPAM, GPD1L, GPD2, GPI, GPR18, GPR37, GPR65, GPSM3, GRHPR, GRIN2A, GSPT1, GSX1, GYPB, H1-2, H2AC6, H2AZ1, H4C8, HBS1L, HCLS1, HEMK1, HES1, HHIP, HINT1, HIVEP2, HLA-A, HLA-DPA1, HNRNPK, HNRNPLL, HNRNPM, HNRNPU, HOXB13, HS3ST1, HSD17B11, HSP90AA1, HSPA13, HSPA6, HSPE1, HTR3A, HTR7, HTRA1, HTRA4, ID3, IDH3B, IER3, IFI44L, IFNG, IFT43, IGF2BP3, IGFBP6, IL17RB, IL20, IL32, IL4R, IL6, IL6ST, ILF2, IMPA2, INF2, INHA, IPO5, IPPK, IRAG2, IRAK4, IRF4, IRS4, ISYNA1, ITGB1BP2, ITPR1, JADE1, JAG1, JDP2, KANK1, KAT2B, KATNIP, KCNK9, KCNN4, KDSR, KIF18B, KIF2C, KLF9, KLKB1, KNG1, KPNA2, KRT15, KRT33A, KYNU, LAMB1, LAMP3, LAT, LCP2, LHFPL6, LIG1, LIN37, LMNB1, LMO3, LPAR1, LPAR2, LPL, LRRC17, LRRC32, LSS, LTBR, LY9, LYSET, MAFB, MAGEB2, MANF, MANSC1, MAP3K1, MAP3K6, MAPK13, MAPKAP1, MAPKAPK2, MAPRE2, MAPRE3, MARCKS, MCM3, MCOLN3, MDFI, MDH1B, ME1, MED13, MEPCE, MET, METTL9, MFSD6, MIA, MID1, MLLT10, MLLT3, MN1, MRPL11, MRPL16, MRPL18, MRPL28, MRPL34, MRPL41, MRPS21, MRTFB, MSN, MT-ND1, MT1G, MT1X, MTERF3, MUC20, MYB, MYBBP1A, MYBL1, N4BP1, NCAPH, NCOA5, NDC80, NDUFA10, NDUFA12, NDUFB10, NEUROG1, NFE2L1, NFE2L3, NFKB2, NIN, NIPSNAP2, NME1, NMUR1, NOLC1, NOX3, NPIPB3, NPL, NR2F6, NR4A2, NR4A3, NRAS, NSF, NSMAF, NT5E, OCLN, OGA, OGDH, OMD, OPHN1, OPRD1, OR10A7, OR13C2, OR2M4, ORC2, OTUD4, OXR1, P2RY11, PAQR5, PARP1, PBX1, PCCB, PCDH11Y, PCGF5, PCK2, PCP4L1, PDCD2, PDE12, PEA15, PEDS1-UBE2V1, PES1, PFDN2, PGD, PGS1, PHF11, PHF13, PHGDH, PIGB, PIK3CA, PIK3CB, PIK3R2, PIN1, PINX1, PIP4K2B, PIP5K1B, PITPNM1, PKLR, PLAU, PLAUR, PLEKHO1, PLK1, PLK3, PLPBP, PLXNC1, PMCH, PMF1, PMP22, PNLIPRP2, PNMA8B, PNP, PNRC1, POLE, POLI, POLR2J2, POU5F1, PPAT, PPIA, PPL, PPM1F, PPP2R1B, PPP2R5C, PRDM5, PRDX3, PRELID1, PRKACB, PRKCQ, PRMT7, PROS1, PRR11, PRR15L, PRRX1, PRUNE1, PRY, PSMA3, PSMA5, PSMB5, PSMB8, PSMC1, PSMC3, PSMC6, PSMD11, PSMD14, PSMD8, PSMD9, PSME3, PTAFR, PTBP2, PTGFR, PTGFRN, PTGS2, PTP4A3, PTPRC, PTPRR, PTTG1, PUF60, PXDC1, QKI, RAB11FIP1, RAD54L, RAE1, RANBP6, RAP1GDS1, RAP2B, RASA1, RASGRF2, RASGRP1, RASSF8, RB1, RBL2, RBM25, RBM3, RBM8A, RCOR2, RDH13, RDX, RELN, REM2, RETREG1, RFC4, RFC5, RHBG, RIF1, RIPK1, RIPK2, RLN1, RNF111, RNF114, RNF216, ROCK1, ROCK2, RPL17, RPS11, RPS13, RPS19, RPS2, RPS29, RPS4X, RPS6KA3, RRAGD, RRBP1, RRM2, RSPH4A, RTL8C, RTN2, RXFP1, S100A14, S100A8, SAMM50, SCAF4, SCG5, SCGB3A1, SCHIP1, SDC1, SDC4, SEC11C, SEC22A, SEC23IP, SEC61B, SEL1L, SEL1L3, SEMA7A, SERPINB1, SERPINE1, SERPING1, SGCD, SGPP2, SH3BGRL, SHROOM3, SKAP1, SKP2, SLA, SLBP, SLC12A4, SLC16A4, SLC19A2, SLC20A1, SLC26A2, SLC31A1, SLC35A1, SLC40A1, SLC5A11, SLC5A9, SLC6A12, SLC7A10, SLFN12, SLX4IP, SMARCA5, SMARCC1, SMARCE1, SMC1A, SMCP, SMIM3, SMPD1, SMURF2, SNAI2, SNAPC4, SNRNP27, SNRPA, SNRPF, SNRPG, SNX22, SOCS3, SOX17, SP5, SPATS2L, SPDEF, SPEF2, SPIDR, SPINK1, SPIRE2, SPNS3, SPTAN1, SRGN, SRP19, SRSF1, SRSF7, SS18L1, ST3GAL5, ST7, STAT3, STC2, STEAP3, STIP1, STMN1, STN1, STOX1, STX7, SULF2, SULT1A3, SULT1B1, SV2C, SYK, TAC1, TAF11, TAF1D, TBC1D31, TBCE, TBL1X, TBL1XR1, TCF19, TCF7L2, TCP1, TENT5A, TFDP1, TFR2, TGFBR1, TGIF1, THBS1, TICAM1, TIMM10, TIMM17A, TIPARP, TK1, TK2, TLE5, TLN1, TLR5, TMBIM6, TMED6, TMEM129, TMEM144, TMEM245, TMEM38B, TMSB10, TMT1A, TNRC6C, TOM1L1, TOPBP1, TP53I3, TP53RK, TPD52, TREM1, TRERF1, TRIP4, TRPC1, TRPM4, TSFM, TSPAN13, TSPAN4, TUBB4B, UBE2S, UBTD2, UHRF1, USF3, USP1, USP3, USP47, VAMP3, VASH2, VDR, VIPR1, VPS25, WARS1, WDR1, WDR7, WDR74, WEE1, WFDC2, YWHAB, ZAP70, ZBTB14, ZBTB20, ZDHHC1, ZEB2, ZER1, ZHX3, ZMYM2, ZNF395, ZNF41, ZNF484, ZNF507, ZNF549, ZNF621, ZNF707, ZNF740, ZNF827, ZNF839, ZWINT

Column: ADVS-8-2101458-s013.xlsx-S_Table_8_3_GSE21032-Unnamed_120
Caption: Supporting Table 8.3  Click here for additional data file
Genes (751): AAAS, AATF, ABCB6, ABCG1, ABHD8, ABI2, ACAT2, ACBD5, ACER3, ACO2, ACTL6A, ACTR1B, ADA2, ADCY6, ADGB, ADIPOR2, ADISSP, ADK, AGAP1, AGR2, AGTPBP1, AGTR2, AIF1, AIFM1, AIMP1, AJAP1, ALAS1, ALDH1A1, ALDH2, AMD1, AMPD3, ANAPC5, ANKRD12, ANP32E, APOA2, APOH, APOM, APTX, AQP8, ARAP2, ARHGAP17, ARHGAP25, ARHGAP26, ARHGEF7, ARL4A, ARLN, ARMCX1, ARMCX2, ART3, ARVCF, ASF1A, ASNS, ASPM, ASXL1, ATP1A3, ATP5F1B, ATP5MG, ATP5PF, ATP6V1B2, ATP6V1C1, ATP7A, ATRX, AURKA, AUTS2, BAG1, BAIAP2, BARD1, BAZ2B, BBOX1, BCAN, BCL11A, BCL2A1, BCL6, BCR, BLM, BNC1, BRD8, BTF3L4, BTG1, BYSL, C10orf71, C11orf24, C21orf91, C5AR2, CA3, CACNA1A, CACNB3, CACNG8, CADM1, CALB2, CALM1, CALM2, CAMTA1, CASP2, CASP5, CASP9, CAT, CBX1, CCDC28B, CCDC77, CCL3, CCL7, CCN1, CCN2, CCN5, CCNB1, CCNB1IP1, CCND1, CD1A, CD302, CD47, CD52, CD63, CD72, CD9, CDC16, CDC25A, CDC37, CDC6, CDCA5, CDCP1, CDK1, CDK12, CDK14, CEBPB, CEBPD, CEBPG, CENPU, CEP57, CERS6, CHMP7, CHST11, CIDEA, CKS2, CLDN1, CLDN4, CLK1, CLMN, CMAS, CMIP, CNDP2, CNGA2, CNMD, CNTN6, COA4, COL1A1, COMTD1, CORO2A, COTL1, CP, CPEB3, CPN1, CPSF1, CPSF2, CPT1A, CRHR2, CRK, CRYAB, CSE1L, CSF1, CSPP1, CST7, CTDP1, CTSA, CUEDC1, CUL3, CXCL1, CXCR4, CYP2C8, CYP4F11, CYP7B1, DAPK1, DCP1B, DDX50, DGKD, DHCR7, DHRS2, DHX30, DKC1, DKK1, DLG1, DLGAP1, DLGAP5, DLST, DNAJB1, DNAJB5, DNAJC6, DOK5, DTL, DUS1L, DUSP1, DYNLT1, DYNLT2B, E2F4, ECE1, EFHD1, EGLN1, EHD2, EIF2S2, EIF4A1, ELF5, ELL2, ELOVL6, EMD, ENG, ENO1, ENO2, ENO3, ENPP1, ERCC2, ERLIN2, ETS1, EVI5, EVPL, EXO1, F3, FAM110C, FAM153A, FAM216B, FAM219B, FASTKD1, FBXL14, FBXO32, FBXO43, FBXW2, FCAR, FFAR2, FGF11, FGF13, FGF19, FGF2, FLNB, FNIP1, FOXK1, FOXO4, FPR1, FRAT1, FUCA2, FURIN, FUT2, FXYD5, FYB1, FYN, G0S2, GABARAPL1, GABRB1, GADD45GIP1, GCG, GDF3, GFOD1, GFUS, GGCX, GHRL, GJA10, GKAP1, GLCCI1, GLRX5, GLYATL2, GMCL1, GNB1, GNS, GOLGA7, GRAMD2B, GRB10, GRIN2B, GSAP, GSG1L, GUK1, H2AB2, H2AC20, H2BC12, H3C8, H4C2, H4C3, HAND2, HBB, HBEGF, HCLS1, HEXA, HIF3A, HIVEP1, HJURP, HLA-A, HLA-G, HLF, HM13, HMBS, HMGA2, HMMR, HNRNPK, HNRNPR, HOXA4, HOXA7, HOXD10, HOXD12, HOXD9, HSPA2, HSPB8, HTR2A, HUS1, HYAL1, IFI30, IFIT2, IFNB1, IFNGR1, IFT25, IGF1, IKZF4, IL11, IL15, IL16, IL22RA1, IL36G, IL6R, INMT, INPP4A, IRF1, IRX5, ISCA1, ITGA7, ITGB2, ITPR1, ITPR2, ITSN1, JAGN1, JAK1, JCAD, JTB, JUP, KCNMB3, KDM1A, KHNYN, KIAA0930, KIF18A, KITLG, KLF5, KLHL28, KLHL7, KMT2A, KNG1, KPNA2, KRT7, LAMB3, LAMC2, LAMP3, LAP3, LAT2, LBP, LDLR, LGALS3BP, LHFPL2, LHX2, LILRA2, LILRB3, LONP2, LOX, LPAR1, LPCAT1, LPIN1, LRP12, LRP2, LTBR, LXN, MAB21L1, MAG, MAGT1, MAN2A1, MAPK1IP1L, MAPKAP1, MAPKAPK2, MAPT, MBD2, MBOAT7, MCM6, MCUB, MDC1, MDFIC, ME1, MECP2, MED20, MEFV, MEST, METAP2, MFAP5, MFGE8, MGAT4A, MGLL, MGST2, MINK1, MKI67, MKNK2, MMUT, MNDA, MOGS, MPHOSPH9, MPP7, MRPL35, MRPS11, MRPS14, MS4A1, MSL3, MSN, MT1H, MTCL2, MTFR2, MTHFD2, MUC21, MUCL1, MX1, MYB, MYCN, MYL12B, MYO9B, NABP1, NASP, NCAPG2, NCF2, NCS1, NDN, NDUFA13, NDUFS3, NDUFS8, NECTIN3, NEDD4L, NEK2, NET1, NFE2L1, NFE2L3, NHLRC2, NIPAL1, NLE1, NLK, NME8, NOAZFP, NOMO1, NOS1, NPC2, NPTX1, NSD3, NSDHL, NSG2, NTN3, NTS, NUP107, NUP205, NUP37, NUP50, NUP85, NUSAP1, NUTF2, NXT2, OAS1, ODAD2, ODF2, OGN, OLR1, OPRK1, OR1G1, OR2L2, ORC1, ORC4, OVOL2, OXA1L, P2RY2, PAFAH1B1, PAG1, PAPSS1, PAQR5, PARPBP, PAXBP1, PBK, PBX1, PCDH11X, PCDH7, PCDHB10, PCK1, PCLO, PDCD1LG2, PDCD5, PDCD6, PDE6G, PDHA2, PDIA6, PDPK1, PFKM, PGCKA1, PHGDH, PIK3CB, PIK3CD, PIP4P2, PIP5K1B, PIPOX, PITPNA, PKM, PKP3, PLAUR, PLCG1, PLCXD1, PLK2, PLXNA1, PLXNA4, PLXND1, PMP22, PNOC, PNPT1, POLG, POLQ, POLR3E, PPARGC1B, PPFIA3, PPID, PPIE, PPM1H, PPP1R15A, PPP1R1B, PPP1R3G, PPP2R1A, PPP2R3A, PPP2R5B, PRCD, PRDX2, PRKD1, PRLR, PRMT2IP, PROZ, PRY, PSMA4, PSMA6, PSMB4, PSMC4, PSMD1, PSMD10, PTBP3, PTPRF, PTTG1IP, PUDP, PWP1, PYROXD1, QPCT, RAB1A, RAB32, RAB4A, RABL2A, RAD21, RAD51AP1, RAD52, RALGPS1, RAP1B, RAPGEF4, RAPSN, RASA1, RASGRP2, RASSF2, RASSF6, RBM39, RBM4, RBMS1, RDX, RFC3, RFX5, RGCC, RGS13, RGS4, RHOU, RIPK2, RIPK4, RNF14, RNF182, RNF19B, RNF41, RNFT2, RNMT, RNPC3, ROBO1, RORC, RPAIN, RPGR, RPL6, RPN2, RPP14, RPS12, RPS14, RPS18, RPS2, RPS27L, RPS6KA4, RPS6KB2, S100A11, S100A13, S100A6, S100A9, SAA2, SALL1, SAMHD1, SCG5, SCN2A, SCO1, SCRN1, SCUBE2, SDR16C5, SEC23IP, SELENBP1, SEMA3F, SEMA7A, SERPINB11, SESN3, SFRP2, SFXN1, SH2D2A, SH3BGRL, SH3BP5L, SHANK2, SHISA9, SLC20A1, SLC25A1, SLC25A35, SLC25A5, SLC2A9, SLC37A1, SLC41A2, SLC43A2, SLC6A11, SLC6A8, SLC7A1, SLC7A10, SLC7A7, SLC9A8, SLPI, SMAD2, SMAD4, SMARCA1, SMARCE1, SMU1, SMURF1, SNRPB, SNRPG, SNU13, SORBS1, SPAG9, SPARCL1, SPECC1, SPEN, SPHK1, SPI1, SRSF3, SS18, SSBP4, ST3GAL1, STARD10, STARD13, STK32B, SUMO3, SUPT5H, SUSD6, TACC1, TAOK1, TAOK3, TAPBP, TBC1D8B, TBX1, TBX10, TBX5, TCF25, TCIRG1, TCN1, TCOF1, TCP11L2, TDO2, TENM2, TEP1, TF, TFDP1, TFRC, TGM3, THSD7B, TIMM9, TIPRL, TJP1, TK2, TKT, TM6SF1, TMBIM4, TMC5, TMEM117, TMEM177, TMEM216, TMEM219, TMEM258, TMOD3, TNFRSF1A, TNIK, TNNI1, TNPO3, TNXB, TOP2A, TP53, TP63, TPM1, TPM4, TPP1, TPT1, TRAF4, TRIB3, TRIM22, TRIM6, TRIP12, TSPAN32, TSPYL5, TWF1, TXN, TXN2, TYMS, UBE2C, UBE2J1, UBE2N, UBL3, UGGT2, UGT2A3, UPK1B, UPP1, URB2, USP1, USP10, UTP23, VAMP2, VBP1, VCAN, VDAC3, VIPR2, VNN1, WDR26, WDR31, WDR64, XPOT, YEATS4, YES1, YIF1A, ZAP70, ZBED4, ZBTB21, ZDHHC18, ZFYVE9, ZNF148, ZNF239, ZNF395, ZNF398, ZNF454, ZNF512B, ZNF629, ZNF93, ZWINT

Column: ADVS-8-2101458-s013.xlsx-S_Table_8_3_GSE21032-Unnamed_121
Caption: Supporting Table 8.3  Click here for additional data file
Genes (749): AASDHPPT, ABCA3, ABCA6, ABCD3, ABR, ABTB1, ACACA, ACAT2, ACOX1, ACSL6, ACSM5, ACTB, ACTL6B, ACTN1, ACTR2, ADA2, ADIRF, AEBP1, AFF3, AGR3, AIM2, AK2, AKR1C1, AKT1S1, ALAS2, ALDH6A1, ALDH7A1, ALG13, ALG3, ALG9, ALKBH1, AMPD2, ANKRD23, ANKRD27, ANKRD36, ANKRD6, ANXA1, ANXA11, ANXA5, AP1G1, AP3B1, APBB1IP, APCDD1, APOBEC1, APOC1, AQP4, AQP6, ARF1, ARHGDIB, ARL4A, ARMCX2, ARTN, ASAH1, ASF1B, ATAD2B, ATF1, ATM, ATP13A3, ATP1A4, ATP2B2, ATP2B4, ATP5MG, ATP6V0E1, ATP6V1C1, AZI2, BAAT, BACH1, BAK1, BBOX1, BCKDHB, BCL2A1, BCLAF1, BID, BIRC5, BMAL1, BMP7, BMPR1A, BNC2, BNIP3, BRCA1, BRCA2, BRPF3, BSG, BTG3, C1QBP, C1QTNF3, C2CD2L, C3, C6orf62, CA12, CAB39, CACNA1I, CACNB2, CADM1, CALB2, CALCA, CALM1, CALM2, CALML4, CAMK2D, CAMP, CAPZA1, CARHSP1, CASK, CASP4, CAST, CAVIN1, CBX4, CCBE1, CCDC90B, CCL3, CCN2, CCND3, CCNE1, CCNF, CCT7, CD40LG, CD52, CD74, CD99, CDC20, CDC27, CDC42, CDK1, CDK14, CDKN2C, CDV3, CEBPE, CEBPG, CELA2A, CELF2, CENATAC, CENPU, CEP350, CEP57, CEPT1, CERS6, CERT1, CHKA, CHST11, CHUK, CKS1B, CLASP2, CLCN5, CLDN4, CLDN5, CLDN9, CLTA, CNPY2, CNTROB, COLGALT1, COMMD6, CORO1C, CPD, CPLX2, CPNE6, CRELD2, CRH, CRIP1, CRIP2, CRY1, CRYZ, CSNK1D, CSRNP2, CTNNBL1, CTSD, CTSH, CTTN, CUTA, CXCL1, CXCL6, CYB561A3, CYBA, CYLD, CYP11B2, CYP24A1, CYP2R1, CYP3A43, CYP7B1, DAPP1, DARS1, DCTN1, DDHD2, DDIAS, DDN, DDX1, DEPTOR, DESI1, DGCR6, DGKZ, DHX8, DIRAS3, DIXDC1, DLAT, DMRT2, DNAI4, DNAJB4, DNASE1L3, DNER, DNMT1, DOCK9, DOK2, DOP1B, DPH5, DPP4, DPYD, DR1, DTX2, DTYMK, DUSP1, DUSP15, DUSP2, DUSP6, DUT, E2F3, EBPL, ECE1, EDEM1, EDNRB, EEF1B2, EEIG2, EGR1, EHD3, EIF4G1, ELL, ELOVL5, EMP1, EMP2, EPB41L3, EPHA1, EPHX1, EPRS1, EPS8L1, ERH, ERI1, ETV1, EXOC6, EZH2, F2RL1, FAM107A, FAM234A, FAM50A, FAM76B, FAM89A, FAS, FBLIM1, FBN2, FBXL3, FBXO3, FCER1A, FCN3, FEN1, FEZ1, FGF1, FGF2, FIGN, FN1, FOXH1, FPR2, FRMD8, FUT8, GAB1, GABRB2, GADD45G, GAGE2C, GALR3, GARRE1, GCNT3, GDF15, GET3, GJA1, GJA9, GLYAT, GNAI1, GNB4, GNG10, GNG13, GNPTAB, GPHN, GPI, GPR33, GRIK4, GRIN1, GRIN2C, GRM8, GSK3B, GSN, GSTM3, GSTZ1, GTF3C2, H2AJ, H2AZ1, H2BC12, H3-3A, H3C7, H4C5, HCFC1, HDAC7, HDLBP, HEYL, HGF, HJURP, HK2, HLA-B, HMCN1, HMGB2, HMGCS1, HMOX1, HNRNPD, HOXB6, HR, HSP90AA1, HSPA4, HYAL2, ID1, ID2, ID3, IER3, IER3IP1, IFI44, IFITM1, IFNB1, IFT54, IFTAP, IGF2BP1, IGF2R, IHH, IKBKE, IL10, IL11, IL1A, IL1RN, IL6ST, ILF2, INMT, INO80D, INPP4A, INSM2, IPO11, IRAG2, ISCA1, ITFG1, ITGA5, ITGA8, ITGBL1, ITIH2, ITPR3, IVD, JUNB, JUND, KCNA5, KCNE3, KCNK10, KDM3A, KDR, KIAA0319L, KIF11, KIF2C, KIZ, KLF2, KLHL23, KLHL9, KLK10, KRT6B, KRTDAP, LACTB2, LAMC2, LAMP3, LAS1L, LCK, LEFTY2, LETM1, LGALS3, LHFPL6, LHX1, LIPA, LMNB1, LMO7, LNPK, LPCAT2, LPIN1, LPXN, LRRC66, LST1, LY86, LYPD6, LYZL1, MACF1, MAN2A2, MAOA, MAP1LC3B, MAP3K4, MAP3K7, MAPK1, MAPK12, MAPK8IP1, MAPRE2, MARCKSL1, MARK4, MAT2A, MCM6, MDC1, MDM2, MECOM, MED17, MED4, MEIS1, MESP2, MGMT, MICB, MITF, MKNK2, MLLT1, MLLT11, MME, MMP13, MN1, MNS1, MORC4, MPO, MRAP2, MRPL13, MRPL48, MRPL58, MRPS24, MRPS27, MST1R, MSX2, MT2A, MTOR, MTSS1, MTUS2, MUC13, MUC2, MUC22, MYBL2, MYH9, MYO1B, MYOM1, NAA11, NAV3, NBL1, NCAPD3, NCAPG, NCAPH, NCKAP1, NDUFB3, NDUFC1, NEIL1, NEU1, NFATC2, NFE2L3, NGEF, NHERF1, NHERF2, NHP2, NIPSNAP1, NKG7, NLRP1, NME1, NOAZFP, NOP53, NOP56, NR3C1, NRG1, NRIP1, NSMAF, NTM, NTSR1, NUP50, NUP62, NUP93, NUP98, NUSAP1, OASL, OAZ1, OBSL1, OLFML3, OLR1, OMG, OPRL1, OR1A1, OR2K2, OR3A3, ORC1, ORC5, P2RY10, P4HB, PAN2, PAPSS2, PBRM1, PCDHA11, PCM1, PCMT1, PCMTD2, PCNX2, PDLIM5, PDP1, PDPN, PDXK, PDYN, PGGT1B, PGK2, PHC3, PHLPP1, PHYH, PI3, PIGT, PIK3CG, PILRB, PKP1, PLA2G15, PLA2G1B, PLAAT1, PLAAT4, PLAC8, PLCB1, PLEC, PLEKHB1, PLEKHM1, PLK1, PLK4, PLSCR1, PMAIP1, PNPLA3, POMC, POU2AF3, PPDPF, PPIE, PPP1CC, PPP1R15A, PPP1R26, PPP2CA, PPP2R1B, PRC1, PRKAB2, PRKD1, PRKDC, PRODH, PROM1, PROM2, PRP4K, PRPS1, PRR11, PRTN3, PSAT1, PSMA5, PSMA6, PSMA7, PSMC5, PSMD10, PSMD11, PSMD2, PSME3, PTAFR, PTGS1, PTK6, PTN, PTPN14, PTS, PUM3, PUS1, QDPR, QTGAL, RAB11FIP4, RAB20, RAB2B, RAB3C, RAB5B, RAB8B, RABAC1, RABEPK, RABGEF1, RAG2, RASA4, RASSF3, RBBP6, RCAN1, RELB, REX1BD, RIMS2, RIN2, RNASE6, RND1, RNF19B, RNGTT, RP2, RPL13, RPP38, RPRD2, RPS13, RPS15, RPS3, RPS6, RPS6KA5, RRM2, RRP9, RTP4, RYR1, S100A13, S100A9, SAP30, SAPCD2, SCD, SCGB1D1, SCP2, SCT, SCYL1, SDC1, SDCBP, SEC22B, SEC31A, SEH1L, SELENBP1, SELENOP, SEMA3C, SERPINF1, SF3A2, SH3BGRL2, SHC3, SHD, SHISA6, SIPA1, SKA2, SLC10A5, SLC12A9, SLC17A7, SLC35B1, SLC39A4, SLC41A1, SLC41A2, SLC6A8, SLC7A11, SLC7A5, SLC9B2, SLCO4C1, SLF2, SLPI, SMARCA4, SMIM5, SMS, SMUG1, SNAPC1, SNRPD3, SNTB1, SNX27, SOCS3, SOX13, SOX4, SP3, SRBD1, SREK1, SRPK1, SRSF9, ST3GAL6, ST6GAL1, STAT5B, STK3, STMN1, STX16, STX1A, SULT1A1, SUPV3L1, SYVN1, TACC1, TANK, TBCA, TCEAL9, TCTN2, TEK, TFAP2A, TFEB, TGFBI, THBS1, THEMIS2, THRAP3, TIAM1, TIMM21, TIMM8A, TIMP2, TIPE2, TLE4, TLN1, TMBIM1, TMED1, TMEM131L, TMEM135, TMEM158, TMEM259, TMEM98, TMPO, TNFAIP6, TNFRSF10B, TNFRSF12A, TNFSF13, TNFSF4, TNPO3, TPR, TPTE2, TRA2B, TRAF4, TRAK2, TREX1, TRIB2, TRIM28, TRO, TRPC1, TRPV2, TSC22D1, TSC22D3, TST, TTN, TULP3, UBE2V2, UBE3B, UPF3B, UQCRB, USP22, USP54, UTP18, UTP25, VCAM1, VCAN, VEGFA, VPS13B, VTI1B, WBP1L, WDR62, WIPI1, WNT1, WWOX, YLPM1, YWHAZ, ZBTB21, ZFYVE16, ZMYM2, ZMYND19, ZNF135, ZNF22, ZNF281, ZNF443, ZNF469, ZNF518B, ZNF546, ZNF585A, ZNF592, ZNF600, ZWILCH, ZWINT

Column: ADVS-8-2101458-s013.xlsx-S_Table_8_3_GSE21032-Unnamed_122
Caption: Supporting Table 8.3  Click here for additional data file
Genes (735): AASDHPPT, ABCB7, ABCC4, ABHD17B, ABHD2, ABITRAM, ACAT1, ACP3, ACP6, ADAM19, ADGRG1, ADM, ADO, AGPAT2, AGT, AGTR1, AIMP2, AKAP10, ALDH18A1, ALOX12, ALOX5AP, AMIGO2, ANGEL1, ANGPT2, ANKH, APOE, AQP3, ARAF, ARFIP2, ARG2, ARHGAP42, ARID1A, ARID3A, ARID5B, ARMCX3, ARVCF, ASF1A, ASRGL1, ATAD2B, ATG101, ATP2C2, ATP5PF, ATP5PO, ATP6V1A, ATP9B, AURKB, AVPR1B, B3GALNT1, BANF1, BBX, BCKDHB, BCL11A, BCL2L1, BCL2L14, BICD1, BLMH, BLNK, BLTP2, BMAL2, BMX, BRDT, BRK1, BRME1, BRMS1, BST2, BTF3, BTN3A3, BTRC, BUB1, BUB1B, CACNB3, CALCB, CALM1, CALML6, CAMK1, CAMK2D, CAMK2N1, CAPN1, CAPZA2, CARD11, CASP1, CAV3, CAVIN1, CAVIN2, CBLB, CBX4, CCDC3, CCDC57, CCDC68, CCL18, CCL3, CCNB1, CCNB2, CCND2, CCND3, CD164, CD40, CD9, CD93, CDCA3, CENPF, CEP170B, CEP295, CFAP410, CHMP2B, CHPF, CIC, CIDEB, CISH, CITED2, CLEC2B, CLEC5A, CLIC1, CLIC3, CLK1, CLOCK, CLTB, CLTC, CNN2, CNN3, CNOT3, CNR1, CNTN2, COA1, COG4, COL24A1, COL3A1, COL5A2, COLEC12, COX11, COX15, COX5B, COX6A2, CRABP2, CRB3, CREB3, CREB5, CRYGD, CS, CSE1L, CSTA, CTH, CTSC, CUL4A, CXCL12, CXCL13, CXCL2, CXCR4, CYP3A7, CYP4F8, DAB2, DACH1, DBT, DCN, DCX, DDR1, DDX11, DEFB132, DET1, DHCR24, DKK2, DKK3, DNAJA1, DNAJB6, DNPH1, DPEP1, DRC11, DTL, DUSP14, DUSP5, DYNC2LI1, E2F3, EAPP, ECPAS, EEF1E1, EFEMP1, EGLN1, EHD2, EIF4E, ELAPOR2, ELOVL1, ELP2, ENAH, ENO1, ENTPD1, EPB41L2, EPC1, EPCAM, EPHA2, EPN2, EPS8L1, ERBB3, EREG, ERO1B, ESPL1, ETNK2, EXOSC2, EXOSC8, F11R, FAM120A, FAM20A, FAM216A, FARSB, FASLG, FBL, FBXL5, FBXO39, FCAR, FCHSD2, FDPS, FES, FGF20, FGF23, FGFR3, FHIT, FKBP1B, FLRT1, FLT1, FOLR1, FOXM1, FRY, FST, FUCA1, G3BP1, GABRB3, GABRE, GAS2L3, GATA3, GATA5, GATA6, GATM, GBA1, GCH1, GINS2, GLP1R, GM2A, GMDS, GMNN, GNS, GOLGA2, GPAM, GPAT4, GPC1, GPIHBP1, GPNMB, GPR137B, GPR149, GPSM2, GPX3, GREM1, GRIA3, GRIN2C, GRIN2D, GRINA, GSDME, GSTK1, GTSE1, GZMK, H2AP, H2AX, H2AZ2, H2BC11, H4C13, H4C14, HAGHL, HCAR1, HCK, HECA, HELZ, HGS, HIC1, HIKESHI, HK1, HK2, HLA-DQB1, HLA-DRA, HLA-E, HMBS, HMGB2, HMGB3, HMGN4, HOMER2, HOOK1, HOXB9, HS6ST1, HSBP1, HSP90B1, HSPBP1, HTR1F, HYAL3, ICE1, ID2, IFFO1, IFI27, IFI30, IFNAR1, IFRD1, IFT25, IKBIP, IL17A, IL1B, IL2RB, IL7, INVS, ITGB5, ITGBL1, ITPA, ITPRID2, ITSN1, JADE3, JAKMIP2, JMJD8, JPT1, KBTBD4, KCNAB3, KCNK2, KCNMB4, KGD4, KIAA1958, KIF14, KIF15, KIF18B, KIF1C, KIF22, KLF5, KLHL20, KLK10, KMT2A, KNL1, KNTC1, KRT85, KYAT3, LAMA3, LAMB2, LCP1, LDB3, LDLRAP1, LGALS12, LGALS3, LGALS4, LHPP, LIF, LMNB1, LMX1B, LOC647264, LPCAT1, LPIN3, LPP, LRP1, LRP4, LY6D, LY6E, MAD1L1, MAFB, MAN2A2, MANSC1, MAP2K7, MAP7D2, MAPK3, MAPK8, MAPK8IP2, MAPKAPK2, MCCC2, MCOLN3, MEGF10, MFSD2A, MGAT1, MGAT5, MIF, MINPP1, MIOS, MLF1, MLST8, MMUT, MRAS, MRC2, MSMB, MSX1, MT1A, MTCL1, MTPN, MUC3A, MVD, MXD1, MYCBP2, MYH10, MYO3B, MZF1, N4BP1, NABP1, NASP, NCAM2, NCAPD2, NCAPG, NCKIPSD, NCOR2, NDRG1, NDUFA11, NDUFC2, NDUFS1, NDUFS2, NECAB1, NECTIN3, NEFH, NFE2L1, NFKBIA, NFYA, NIBAN2, NID2, NMI, NOD1, NOL11, NOL9, NOVA1, NR1H3, NR2F1, NR3C1, NT5M, NTN4, NTRK3, NUAK1, NUCB1, NUCKS1, NUF2, NUP210, NUP43, OGA, OIP5, OLFML2A, OPRM1, OR1Q1, OR52K1, OR7A17, OSGIN1, OSR2, OTUD7B, OTULINL, OVOL2, OXT, P2RY10, PAFAH1B1, PAGE4, PAICS, PAK1, PALMD, PARP1, PBX1, PC, PCBP1, PCCB, PCDH20, PCNA, PDCD11, PDCD6IP, PDE3B, PDGFD, PDHX, PDS5B, PDXK, PEA15, PEAR1, PELI1, PER3, PGK1, PGM1, PHACTR2, PHB1, PHB2, PHF3, PHLDB2, PHYH, PIGF, PIK3CA, PIK3CG, PIK3R1, PIM3, PINK1, PLA2G7, PLAAT4, PLAU, PLCB2, PLCB4, PLEKHA2, PLK1, PLOD1, PLOD2, PLPBP, PLXNB1, PLXND1, PNPLA4, PODXL, POLD4, POLR3G, PON3, POU2F2, POU5F1, PPAT, PPBP, PPIF, PPP1CA, PPP2CA, PPP6R2, PRDM2, PRDX1, PRKCSH, PRKG1, PRNP, PROS1, PRPF31, PRPF40A, PSMA6, PSMB1, PSMC3IP, PSMC5, PSMC6, PSMD11, PSMD12, PSMD3, PSMG2, PTCH1, PTCH2, PTPN1, PTPRZ1, PTX3, PXDN, RAB23, RAD23A, RAD51C, RAD9B, RAE1, RAF1, RALA, RAMP1, RAP1GAP, RAPGEF1, RAPGEF2, RASA3, RBM15, RCC2, RDX, RECQL5, RELL1, RESF1, RET, RGS9, RHOJ, RIMKLB, RNASEH2A, RND2, RNF103, RNF14, RNF38, RNH1, RORA, RORB, RPL13, RPL17, RPL23A, RPP25L, RPS14, RPS15A, RPS23, RPS24, RPS29, RPS6KA1, RPS6KA6, RRAGD, RRM2, RRM2B, RUBCNL, RUNX2, S100A10, S100A8, SAC3D1, SAMSN1, SAR1A, SC5D, SCARF1, SCD, SCOC, SCP2, SEC16A, SEC23A, SEC23B, SEC24D, SELENBP1, SEMA3A, SEMA5A, SEPHS2, SERPINE2, SERPINF1, SF3A3, SFI1, SFXN1, SGSM2, SH3GL1, SHB, SHC1, SIN3B, SLC16A5, SLC17A6, SLC17A7, SLC25A5, SLC34A1, SLC35A2, SLC38A5, SLC3A2, SLC4A4, SLC6A1, SLC6A20, SLC7A11, SLFN11, SMAD3, SMARCD3, SMYD2, SNRPB2, SNRPD3, SNRPE, SNRPN, SOD1, SORD, SOX17, SPC25, SPEF2, SPOPL, SPTA1, SQLE, SRSF3, SSX4, ST3GAL6, STAT3, STAT5B, STEAP2, STOM, STUB1, STX11, SUPT16H, SYCP1, SYNE2, SYT12, TAX1BP3, TCL1A, TCN2, TFPI2, TGFB3, TGFBI, TGFBR1, THBS1, THEMIS, TIA1, TIAL1, TIMM10, TIMM23, TIPARP, TJP2, TKFC, TLNRD1, TMC5, TMCC1, TMCO1, TMED2, TMEM109, TMEM45A, TMEM62, TMF1, TNFRSF1B, TNFSF10, TNS3, TOPBP1, TOX3, TP53, TPD52, TPD52L1, TPGS2, TPM1, TPRG1L, TPSB2, TPST1, TRAF4, TRIB1, TRIM28, TRIM45, TRPM8, TSR1, TTC17, TTC33, TUBB4A, TYMP, TYMS, TYSND1, U2AF1, U2SURP, UBE2S, UBOX5, UBR2, UCK2, UCP2, UGT1A6, ULBP2, UNC5B, UQCRB, USP14, USP33, USP4, UTP20, VAMP8, VBP1, VEGFA, VPS25, VPS4A, VWA5A, WAS, WBP1L, WDR72, WDR91, WIPF1, WNT6, WSB1, XBP1, YIPF5, YWHAB, ZBTB20, ZC4H2, ZDHHC22, ZDHHC6, ZFAND1, ZFYVE26, ZMYND10, ZNF213, ZNF365, ZNF440, ZNF544, ZNF671, ZNF85, ZNF91

Column: ADVS-8-2101458-s013.xlsx-S_Table_8_3_GSE21032-Unnamed_123
Caption: Supporting Table 8.3  Click here for additional data file
Genes (734): ABCA1, ABCA3, ABCC6, ABCG8, ABHD3, ABHD6, ABLIM1, ABR, ACAA2, ACAT2, ACOX2, ADCY4, ADGRF1, ADGRG5, ADH5, ADIPOR2, ADM2, AEN, AFP, AHNAK2, AIFM2, AIMP2, AK4, AKAP1, ALCAM, ALDH3A2, ALG1, ALMS1, AMACR, AMD1, ANKFN1, ANKRD27, ANKRD36B, ANKRD46, ANLN, ANP32E, ANTKMT, ANXA1, ANXA4, ANXA6, APOC4, APOLD1, APOOL, APPL1, ARHGAP18, ARHGAP26, ARHGAP29, ARID5B, ARL2BP, ARL6IP1, ART5, ASNS, ATP11A, ATP12A, ATP1A2, ATP1B3, ATP2B4, ATPAF1, AURKA, AURKB, AVP, AVPR1B, B3GNT5, B4GALT1, BAALC, BACE2, BAG2, BANF1, BAZ1A, BBLN, BCL2, BCL2L15, BCR, BDH1, BET1, BIRC5, BPNT1, BRD1, BRD3OS, BTG1, BTG3, C1QC, C1orf115, C5, C5orf22, C5orf34, C6orf136, C8G, CA5A, CALCOCO1, CALM1, CALM2, CALM3, CALU, CAMK2D, CAVIN1, CBL, CBLN1, CBLN4, CBX2, CBX5, CCND2, CCNE2, CCNF, CCNG1, CCNH, CCNI, CD14, CD24, CD44, CD8A, CD9, CDC34, CDC42BPA, CDC7, CDCA7, CDH11, CDH6, CDHR3, CDK14, CDK4, CDS1, CEACAM6, CENPA, CENPF, CFAP184, CFAP54, CHEK2, CHERP, CHIC2, CHRM4, CHST2, CHTOP, CITED2, CLDN4, CLN3, CLOCK, CNPPD1, COA8, COL18A1, COL1A1, COL6A2, COQ6, CPNE2, CREB3L2, CSF2RA, CSF3R, CSNK1E, CSRNP1, CST4, CTSC, CTSL, CTSZ, CUL1, CUL4B, CUX1, CWC15, CXCL12, CXCL3, CXXC5, CYCS, CYP4F12, CYTH1, DAAM1, DBF4, DBT, DENND2D, DENND3, DGKZ, DIP2C, DIRAS1, DKK1, DLGAP5, DLL1, DMBT1, DNAJB1, DNAJC1, DNMT1, DOCK9, DPM1, DTYMK, DUSP14, DUSP16, E2F2, EEF1A2, EFNB2, EGFR, EHF, EIF1, EIF2AK3, EIF2S1, EIF3G, EIF4A2, EIF5B, ELMO1, ELOVL2, EMC2, EMCN, EMP3, ENDOU, EOMES, EP300, EP400, EPB41L3, EPHA5, EPRS1, EPS15, ERCC2, ERRFI1, ESF1, ETS2, ETV2, EVI2B, FAM13A, FAM81B, FANCA, FBXO6, FCN3, FEZF2, FGF2, FGF21, FGL2, FIGNL1, FLT3, FOS, FOSB, FOSL1, FREY1, FSD1, FST, FTH1, FZD7, G6PD, GABRG2, GADD45A, GADD45B, GADD45G, GALC, GALK1, GALNT7, GALT, GART, GAS2, GATA2, GBF1, GCA, GFPT2, GINS1, GLCCI1, GLUD1, GLUD2, GM2A, GMFG, GMNN, GNA11, GNAS, GNG10, GNL3, GPC1, GPR65, GRAMD4, GREB1, GRHL3, GRIN2B, GRM1, GSPT1, GSTM1, GSTM2, GTF2A2, GTF2B, GUSB, H1-2, H3C1, H4C14, HAUS2, HBB, HCCS, HEG1, HESX1, HLA-E, HMGCL, HNF1B, HNRNPA1, HNRNPDL, HOMER2, HOXB1, HOXD10, HPRT1, HRAS, HSD17B11, HSD17B8, HSPA14, HSPBP1, HSPE1, HTATIP2, HTR2C, HYAL2, HYAL4, IER5L, IFIT2, IFITM1, IFNAR2, IFNGR1, IFNGR2, IGF2BP3, IGFBP5, IL1B, IL23A, IL27RA, IL36R, IL7R, INCENP, INMT, INSIG2, INTS7, IPO13, IQCE, IQGAP1, IQGAP2, IRAK2, IRF2BP1, IRS1, IRX5, ISG20, JPT1, JUND, KATNB1, KCNAB1, KCNK6, KCNMB2, KCNQ1, KCNS3, KDM7A, KIF3A, KIFC1, KLF6, KLHL8, KLRK1, KPNA2, KRT19, KRT6B, KSR1, L2HGDH, LAMP2, LAPTM5, LGALS1, LGALS8, LGMN, LGR4, LHFPL2, LIMS1, LMAN2L, LPL, LRG1, LRP1, LRR1, LRSAM1, LSM2, LST1, LUM, LY96, LYAR, MADD, MAGED1, MANF, MAP2K3, MAP2K4, MAP6, MAPDA, MAPK3, MAPK8IP1, MAPK8IP2, MAPKAPK3, MAPRE1, MAPRE2, MAPRE3, MAPT, MAST4, MBNL1, MCOLN3, MCTP1, MDM4, ME2, MED13L, MED20, MEIS1, MEST, MGST3, MID1, MKI67, MKLN1, MMP13, MMP3, MMP8, MPDU1, MRPL28, MRPS18B, MSI2, MTFR2, MUC4, MVP, MYCBP2, MYH11, MYH2, MYO10, MYO19, MYO1D, MYO9A, MYOCD, MYOF, NAE1, NAIP, NANOS1, NAV1, NCAM1, NCAPG, NDC80, NDRG1, NDRG2, NDUFB10, NDUFS1, NEBL, NEK4, NFIB, NFIL3, NHP2, NHSL3, NIBAN1, NIPBL, NIPSNAP2, NIT2, NLRX1, NOC3L, NOLC1, NPPC, NR1I3, NRBP1, NRIP1, NTN1, NTNG1, NUCKS1, NUP107, NUP188, ODC1, OGDHL, OGT, OLFM4, OR13A1, OR2B2, OR5L2, ORC6, OTC, OXTR, P2RY4, P4HA1, PANK1, PAQR7, PARD6G, PBLD, PBX3, PCCA, PCK1, PCNA, PCYOX1L, PCYT1B, PDE1B, PDLIM5, PDPR, PDZK1, PEA15, PEX11A, PGF, PGK1, PGM2L1, PHF14, PHGDH, PHKB, PHKG2, PHLDA2, PHLDA3, PHYH, PI4K2B, PIDD1, PIERCE1, PIK3R1, PIK3R2, PIM1, PKD2, PKDCC, PKP2, PLAC8, PLAT, PLAU, PLCB3, PLEKHS1, PLK2, PLPP1, PLPP3, PLPPR1, PLSCR1, PLXND1, PNN, PNP, POLD4, POLE2, POLG2, POLR3K, POT1, PPIC, PPP2CB, PQBP1, PRC1, PRCP, PRDX6, PRF1, PRKCB, PRKG2, PRL, PRPF39, PRR7, PRUNE1, PSMA1, PSMA7, PSMB1, PSMB2, PSMB7, PSMD1, PSMD12, PSMD13, PSMD3, PSMD4, PSME3, PTCD3, PTGR1, PTGS2, PTK7, PTPN11, PTPN2, PTPN22, PUF60, PUS3, PXDC1, RARA, RASSF2, RBBP4, RBM39, RBMX2, RCC1, RDH11, RELA, REPS2, RFXANK, RHOB, RHOBTB3, RIPOR2, RMC1, RND1, RNF128, ROR2, RPA3, RPIA, RPL27A, RPS13, RPS15, RPS16, RPS17, RPS6KA2, RPS6KA5, RRM2, RRN3, RTL8C, RUNDC3B, S100A10, SAR1A, SAR1B, SCAI, SCARB2, SCD, SELENOW, SERPINB5, SEZ6L2, SFPQ, SH3BP4, SH3GL2, SH3GLB1, SH3PXD2B, SHC2, SHCBP1, SIAH2, SIDT1, SIK3, SINHCAF, SKI, SLAIN2, SLAMF8, SLBP, SLC10A3, SLC12A8, SLC1A5, SLC22A5, SLC25A35, SLC30A6, SLC50A1, SLC52A2, SLC7A5, SLC9A9, SLCO3A1, SLCO4A1, SMAD3, SMC3, SMC5, SMIM12, SMIM5, SMOC1, SNRNP200, SNRNP70, SNRPF, SNX14, SOCS7, SORBS1, SORCS1, SPAG11A, SPARC, SPARCL1, SPEF1, SPHK1, SPIDR, SPMIP6, SPP1, SPP2, SPRED1, SPRY2, SPTAN1, SRCAP, SRGAP1, SRGN, SSPN, ST3GAL2, ST3GAL5, STC2, STEAP3, STRADA, SUPV3L1, SYBU, SYTL5, TACC2, TADA2B, TAF15, TAF1C, TANK, TBC1D4, TBP, TBX2, TCEAL4, TCEAL9, TCERG1, TCF19, TCF4, TDRP, TEP1, TFAP2B, TFEC, TFRC, TGFA, TGFBR1, THBS3, THOC2, TIMELESS, TIMM17B, TIMM44, TLR2, TLR6, TM6SF1, TMEM131L, TMEM186, TMEM248, TMSB10, TNFRSF10B, TNFRSF12A, TNFRSF4, TNS4, TOGARAM1, TOMM70, TOP1, TP53, TP53INP1, TRAF5, TRIB1, TRIB3, TRIM28, TRIM45, TSPAN1, TTN, TUBGCP3, TXNL1, TYW5, UBB, UGCG, UGGT2, UPK1B, UPK3A, URI1, UROD, USP13, USP18, USP35, USP9X, VAMP4, VAV3, VPS33B, VPS37B, WFDC5, WIPI2, WNT10B, WWTR1, XPOT, YAP1, YARS1, YES1, YPEL3, YY1, ZBTB35, ZBTB46, ZBTB6, ZC3H7B, ZMYND10, ZNF184, ZNF563, ZNF707, ZNF787, ZNF84, ZNF846, ZNF862, ZNHIT6
